Paper: PMC7670055
Gene lists read by software from the paper's tables and supplementary files (Rummagene). Names were converted to human gene symbols, whatever the organism studied; row order is not kept.

Column: Table_1.xlsx-Table_S1-Table_S1_NPX_values_of_all_quantified_proteins_by_study_subject
Caption: and 76 (83%) in plasma and SBF, respectively, could be quantified above LOD ( **Table S1**)  Click here for additional data file
Genes (77): CD244, CCL19, CCL3, CSF1, STAMBP, MMP10, IL17A, CCL8, FGF19, IL18, TNFRSF9, CCL7, CCL28, HGF, IL12B, VEGFA, IL4, IL10, IL7, CXCL6, LTA, CD5, SULT1A1, DNER, NTF3, CCL13, IL2RB, AXIN1, NRTN, CXCL8, TNFSF14, LIF, CXCL9, CCL23, CCL11, ARTN, CDCP1, SLAMF1, IL20RA, CXCL10, CX3CL1, TNF, TNFSF11, TNFRSF11B, CD8A, IL17C, CXCL1, OSM, TGFA, S100A12, IL10RA, IFNG, IL5, IL6, CCL25, TNFSF12, CST5, NGF, CXCL5, ADA, TNFSF10, KITLG, CXCL11, GDNF, CD274, CD40, IL13, SIRT2, IL10RB, CCL4, IL2, CD6, CCL20, IL33, LIFR, CCL2, TSLP

Column: Table_1.xlsx-Table_S2-Unnamed_1
Caption: and 76 (83%) in plasma and SBF, respectively, could be quantified above LOD ( **Table S1**)  Click here for additional data file
Genes (9): IL10RA, SLAMF1, IL20RA, GDNF, CCL7, IL33, IL22RA1, IL17A, LIF
